Paper: PMC3291544
Source: Rummagene, which extracts columns of genes from supplementary tables. Genes are given as human symbols even where the study used another organism, and not in the table's order.

Column: pgen.1002539.s013.xlsx-Sheet1-Unnamed_2
Caption: to the first Ty1 and solo delta element on each chromosome arm (Figure 1b; **Table S9**)  Sequences of the oligonucleotide primers for the centromeric MLPA probe set. The chromosome arm, the gene/site that the primers are homologous to and the primer sequences are listed.(XLSX)  Click here for additional data file
Genes (17): EFNB1, ERG28, SYS1, DSCC1, TIMM10, ADI1, RBBP5, MRPL32, RBFOX2, SYVN1, KCNH2, DLX2, RSL24D1, FBXL5, HIF1A, UTP20, URM1
